Paper: PMC5941805
Gene lists read by software from the paper's tables and supplementary files (Rummagene). Names were converted to human gene symbols, whatever the organism studied; row order is not kept.

Column: JIR2018-4246965.nxml--Gene_symbol
Caption: in BD, including inflammation, immune response, apoptosis, blood coagulation, vascular damage, and cell proliferation. **Table 2**  Annotated genes differentially expressed in BD PBC versus healthy controls grouped according to their functionDUSP2NR4A2CD28CD4TRAV13-1ICOSCTLA4STK4/MST1CD3ECD6PDE4BFOSL2/FRA2SOCS3KMT2A/MLL1SERPINB9EGR1BLNKCD72SAMSN1CD83FCRL2AKIRIN2IKZF1/IKAROSIKZF3/AIOLOSPIK3R1DAB2DEFA1IRF5STAT1STAT2IFIT2DDX3XFCAR/CD89DHX9AP2M1NKTRKIR2DL4KIR2DS4IL6STCD84HLA-DRB1YY1IL-1BCEACAM8TLR2TLR4IKBKB/IKKbJUN/AP1REL/c-RELNAMPTHSP90B1/GP96S100A8HSPA4ARF3CCL2SOCS1IL-10VEGFAIL6RTNFIL-8CXCL2PLK2CXCL1CXCL3IL-1AJUNDCCL20CCL3SERPINE2CXCR4CCR1NLRP3CSF3RICAM1ERAP1IL-1RNTNFAIP3DUSP1OLR1/LOX1SERPINB2SERPINA1PROS1THBS1F5LMAN1TFPIPROCRPLAUR/UPARMMP8NR4A3/NOR1NAPATHBDPTX3MCL1DNAJB1/HSP40BCL2L11ARHGDIAZNF331/RITAIER3ZFP36L2BTG2EREGPRRC2C/XTP2APLP2PTENP1
Genes (73): AKIRIN2, AP2M1, APLP2, ARF3, ARHGDIA, BCL2L11, BLNK, BTG2, CCL2, CCL3, CCR1, CD6, CD72, CD83, CD84, CEACAM8, CSF3R, CTLA4, CXCR4, DAB2, DDX3X, DEFA1, DHX9, DUSP1, DUSP2, EGR1, ERAP1, EREG, F5, FCRL2, HLA-DRB1, HSPA4, IER3, IFIT2, IL10, IL1A, IL1RN, IL6R, IRF5, JUND, KIR2DL4, KIR2DS4, LMAN1, MCL1, MMP8, NAMPT, NAPA, NKTR, NLRP3, NR4A2, PDE4B, PIK3R1, PLK2, PROCR, PROS1, PTX3, S100A8, SAMSN1, SERPINA1, SERPINB2, SERPINB9, SERPINE2, SOCS1, SOCS3, STAT1, STAT2, TFPI, THBD, THBS1, TLR2, TNFAIP3, VEGFA, ZFP36L2

Column: 4246965.f2.xls-Foglio1-Unnamed_2
Caption: Supplementary Figure 1: PPI network of modulated genes in BD PBCs  Click here for additional data file
Genes (148): ACTR2, AKIRIN2, ANAPC5, AP2M1, APLP2, ARF3, ARHGDIA, ATRX, BCL2L11, BLNK, BTG2, CA2, CALM1, CCL2, CCL20, CCL3, CCR1, CCR2, CCRL2, CD28, CD3E, CD4, CD6, CD72, CD83, CD84, CEACAM8, CHI3L1, CREM, CSF3R, CTLA4, CXCL1, CXCL2, CXCL3, CXCL8, CXCR4, DAB2, DAZAP2, DDX17, DDX3X, DDX6, DEFA1, DGKA, DHX9, DUSP1, DUSP2, EEF1D, EGR1, ENO1, ERAP1, EREG, EZR, F5, FCRL2, FGD2, FLOT1, FLOT2, FSTL1, FUS, GLUL, GNAI2, GPX3, H3-3A, HHEX, HIPK1, HLA-DRB1, HNRNPH1, HNRNPU, HSPA4, HSPD1, ICAM1, ICOS, IER3, IFIT2, IL10, IL1A, IL1B, IL1R2, IL1RN, IL6R, IL6ST, INPP4A, IRF5, JUND, KIR2DL4, KIR2DS4, LMAN1, MAP4K5, MARCKS, MCL1, METTL16, MMP8, NAMPT, NAPA, NKTR, NLRP3, NR4A1, NR4A2, PDE4B, PFN1, PGK1, PHACTR4, PIK3R1, PLA2G4C, PLK2, PROCR, PROS1, PTPN12, PTX3, RAB35, REL, RHOB, RPL27A, RPL37A, RPS10, S100A8, S100P, SAMSN1, SERPINA1, SERPINB2, SERPINB9, SERPINE2, SIKE1, SNX27, SOCS1, SOCS3, SRPRA, STAT1, STAT2, TCF3, TEP1, TFPI, THBD, THBS1, TLR2, TLR4, TNF, TNFAIP3, TNFAIP6, TOP1, TREM1, TWF1, TXN, VEGFA, WDR1, YY1, ZFP36L2, ZNF652
